Paper: PMC11783967
Source: Rummagene, which extracts columns of genes from supplementary tables. Genes are given as human symbols even where the study used another organism, and not in the table's order.

Column: 12920_2025_2090_MOESM3_ESM.xlsx-Sheet1-Unnamed_3
Genes (7): MUC1 MUC17 MUC2 MUC4 MUC5AC MUC5B MUC6
